Paper: PMC9905079
Source: Rummagene, which extracts columns of genes from supplementary tables. Genes are given as human symbols even where the study used another organism, and not in the table's order.

Column: 41598_2023_29108_MOESM1_ESM.xlsx-Supp_T8-Supplementary_Table_8_The_FDR_0_05_genes_identified_from_the_discovery_analyses; 41598_2023_29108_MOESM1_ESM.xlsx-Supp_T8-Unnamed_4
Caption: number of tested genes where at least one variant maps to the gene (Table **1**)  Supplementary Information 1
Genes (9): BFAR, BPIFB3, FBXW4, HEXA, HS3ST2, PVR, SORL1, TOMM40, TREM2

Column: 41598_2023_29108_MOESM1_ESM.xlsx-Supp_T10-Unnamed_1
Caption: number of tested genes where at least one variant maps to the gene (Table **1**)  Supplementary Information 1
Genes (73): ABCA1, ABCA7, ABI3, ACE, ADAM10, ADAM17, ADAMTS1, ANK3, ANKH, APH1B, APP, BIN1, BLNK, CASS4, CD2AP, CELF1, CLNK, CLU, COX7C, CR1, CTSB, CTSH, DOC2A, ECHDC3, EPHA1, FERMT2, FOXF1, GRN, HS3ST1, HS3ST5, ICA1, IDUA, IL34, INPP5D, JAZF1, KAT8, KLF16, LILRB2, MAF, MAPT, MME, MYO15A, NCK2, NME8, NYAP1, PICALM, PLCG2, PLEKHA1, PRDM7, PRKD3, PTK2B, RABEP1, RASGEF1C, RBCK1, RHOH, RIN3, SCIMP, SHARPIN, SIGLEC11, SLC24A4, SLC2A4RG, SNX1, SORT1, SPI1, SPPL2A, TMEM106B, TNIP1, TPCN1, TSPAN14, TSPOAP1, WDR12, WDR81, ZCWPW1

Column: 41598_2023_29108_MOESM1_ESM.xlsx-Supp_T11-Unnamed_11
Caption: number of tested genes where at least one variant maps to the gene (Table **1**)  Supplementary Information 1
Genes (13): ABCA7, ABI3, ADAM10, AKAP9, APP, BIN1, CLU, NOTCH3, PLCG2, PLD3, PSEN1, PSEN2, UNC5C

Column: 41598_2023_Article_29108.nxml--Gene
Caption: in either the pLOF + REVEL > 50 or pLOF + missense analyses (Table **3**)  The results from the replication variant aggregation analyses (SKAT-O) of the four genes (SORL1, HEXA, TREM2, and TOMM40) which reached significance in the discovery variant aggregation analysesPSORL1HEXATREM2TOMM40
Genes (5): HEXA, OCA2, SORL1, TOMM40, TREM2
